Paper: PMC3788827
Source: Rummagene, which extracts columns of genes from supplementary tables. Genes are given as human symbols even where the study used another organism, and not in the table's order.

Column: ol-06-02-0387.nxml--Symbol
Caption: of patients with stage IV gastric cancer compared with those with stage III diseases (**Table I**)  Comparison between the upregulated genes in the bone marrow of stage III and IV gastric cancer patientsAFAP1L2BMP8BABCC3ZNF658ZNF385DCFHR1CD200
Genes (7): ABCC3, AFAP1L2, BMP8B, CD200, CFHR1, ZNF385D, ZNF658
